Paper: PMC11736367
Source: Rummagene, which extracts columns of genes from supplementary tables. Genes are given as human symbols even where the study used another organism, and not in the table's order.

Column: Vetworld-17-2433.nxml-Table-1-Gene
Genes (13): TP53 SOX2 HSPD1 SOD2 GPX2 BAD SOD3 BAX GPX1 NANOG HSPE1 POU5F1 GAPDH
